Source: Rummagene, which extracts columns of genes from supplementary tables. Genes are given as human symbols even where the study used another organism, and not in the table's order.

Genes (1277): SCP2, PLEKHA3, MESD, RPS8, U2AF2, FUBP1, TSN, TIMM13, TERF2IP, JAGN1, RPS15, ACADVL, ANP32B, ADRM1, CLNS1A, PGP, DPYSL3, EIF4A1, ENO1, TXNDC5, GLO1, ETFA, ERO1A, PDHX, BANF1, DCTPP1, UCHL3, PSMB7, KPNA1, PANK4, NACA, PPP6R3, SLC25A24, MRPS2, IARS1, DHX9, ENO3, RNH1, SYNGR1, UBE2S, SMARCC1, PITPNA, RPS19, NUP62, RAB10, MCM4, U2AF1, CISD1, YBX1, EIF3H, STXBP1, ATP5F1A, TXNRD1, AZGP1, RAB7A, DECR1, KYNU, BLTP3A, CHORDC1, AHSA1, PRPF3, KRT19, UQCRC2, ACSL1, DYNC1H1, KIN, ATP6V1C1, CDV3, DEK, PTBP1, ANXA11, LGALS1, RPS17, G3BP1, MCM3, HEBP1, RCN2, CPS1, PPP5C, RPL18A, LMAN2, PRDX4, H1-3, RPL3, WDR1, CFH, PARP1, RPS13, OTC, HDHD5, PPP1CB, CLTA, MAT2A, SACM1L, EIF3A, ACAT1, TSG101, ELAVL1, STAU1, MAT1A, SLC35A4, RAB4A, PMPCA, DLD, AMBP, MYH10, F2, CAND1, ATP6V0A1, ALDOA, MTREX, IGF2BP1, P4HB, ILF2, RAB21, PPIA, CNOT11, ATP1A4, RTN3, TIPRL, AHNAK, PSMD10, PYM1, RPL21, TMED10, CUL4B, GDA, ETFB, PSMC6, PCCB, CTTNBP2, SLC1A2, NDUFS1, PPP1CC, DDX17, SLC25A11, ATP6V1F, EPRS1, RAD18, PSAT1, MYL11, HELLS, CEP170, RAB8A, PSMD7, LASP1, YTHDF3, XRCC6, MAPK1IP1L, PCBP1, RUVBL1, SERPINA3, GMPS, HSPB1, C3, TXNL1, EIF2A, ATP1B1, PSMA2, ATP5ME, CDC42, HMGCS2, YWHAB, C1QC, GRHPR, MAPT, BAG3, SF3B2, ARPC2, PRDX5, VCL, SRRT, ATP1A1, MAP2, UBAP2L, SRSF7, GANAB, CYB5B, SF3B1, SCD, ATOX1, RBM39, HSD17B4, PRKCSH, USP9X, HSDL2, RRM2, TUBA4A, AP2B1, RFK, HSPBP1, PABPC4, G6PD, NDRG1, ATXN2L, EFHD2, RPL30, MSN, RCC2, FXR2, NSFL1C, NANS, RPL18, STRAP, GATD3, ETF1, COPA, RPS15A, DCD, RAB3D, HNRNPF, ITIH1, YLPM1, CPLX2, RBM26, VSNL1, SUB1, CLU, MIA3, UNC45A, YTHDF2, NCAPH, STOML2, SRP14, ITPA, PSMD11, CAMK2B, SPTBN1, ACTR1A, HNRNPK, APMAP, PRDX1, RPL22, RCOR1, PIGR, PYGL, CA3, QRSL1, PGRMC2, CAP1, TIAL1, THRAP3, SOD2, FARSA, CAT, RPS2, PPIB, GPM6A, ANXA5, NAA10, KRT17, ELP1, CCT6A, PMPCB, SERPINA1, PITPNB, EIF4B, AIFM1, PHGDH, RAB14, LDHA, EIF2S1, CACYBP, NPM3, DPYSL5, CZIB, RPL36, ORM1, BRD2, BCAP31, PSMD6, PHB1, CP, XPO5, H1-4, HIGD1A, RPL19, PTRH2, ERP29, PFN2, ACO2, CYB5A, ADSL, MACROH2A1, CSE1L, RAB1A, FGA, SLC27A1, DIAPH1, FEN1, MAT2B, DDX1, COPS5, SERPING1, HSPA8, RPSA, SEC61B, RPL29, SYNCRIP, UBE2E2, CAPZA2, KPNA2, STIP1, KRT14, RBM12, PRPF31, ATP5F1C, PGM2, TPI1, MCM2, EIF4G2, PPP2R2A, PPP3CA, POLDIP3, A1BG, SERPINF2, ATXN10, EPB41L3, APOB, RPA1, TKT, FDPS, GIGYF2, SSR4, CLIC1, RNF214, PBDC1, PTGR1, ACBD3, PSMC2, DNAJC7, GNL3, BYSL, ELOVL5, TRMT112, DBN1, DPYSL2, CCT8, TUBB3, YWHAZ, NDUFA9, PLS3, LARP4, AIMP1, PSMB3, TNNC2, KPNA3, HUWE1, RACK1, PPA1, DNAJB6, HSPE1, EIF6, SYT1, CD99, TSFM, CAMK2G, SNRPD3, TUBB4B, NEFH, ACTN4, ILF3, PREP, UBE2M, EIF3K, GEMIN4, DUT, CMPK1, S100A11, NONO, RAP1B, TMEM256, EIF3E, FLNB, COX5B, APEH, ATP5PO, ADPGK, CES4A, VIM, PGAM5, TCOF1, IDH3G, ALDH6A1, ATP6V1B2, SERPINB5, PSMD2, RPL7, FAF2, MDH2, PNO1, ALDOC, CD55, RAB11A, GRWD1, HSPA12A, OSTC, CRMP1, RPL23A, NAP1L4, ANXA1, NAA50, CCT3, ATP1A2, OTUB1, FAM120A, EIF5B, MTCL2, RPLP1, IGF2BP3, MYH9, CSRP1, AKR1D1, SARDH, RPS3, PSMA6, SKP1, MAPRE1, PDIA6, CFB, CYB5R3, MOG, PSMC1, SLC25A10, XRN1, LAP3, CLINT1, UPF1, IGL, STX1B, ARL8B, HNRNPU, EZR, EEF1D, SEC31A, SRPRB, SNRPA1, TRAPPC3, ACTN1, PSMA1, PDIA4, C8G, SLC7A5, COPZ1, CKAP5, MARCKS, GRPEL1, MYBBP1A, SELENBP1, HADHB, CCT4, SERPINB6, TUBB2A, COX4I1, YY1, GNB2, RFC2, UBE2O, NDUFB10, PGK1, SNRNP200, TYMS, RPL11, NUDC, LETM1, ATP1B2, EMD, MAP1B, WDR43, TMEM109, CSTB, DLST, TPD52, CIRBP, PPM1A, TMSB4X, PELP1, RPS21, NUP93, TIMM8A, INA, SFN, GORASP2, RPN1, IPO5, FAIM, RAB35, TOMM20, ITIH4, PABPN1, RPS6KA3, RBM25, AFM, CNOT1, GFAP, APEX1, VPS26A, PDIA3, RPS14, RPL35A, DDX46, ZNF503, LMNB1, MATR3, PRR4, OXSR1, GLRX3, PAICS, SRSF1, CAMK2A, SLIRP, TTLL12, UBA2, IFT25, ALDH18A1, HINT1, SUCLA2, PLP1, FDFT1, POP1, ARL8A, KATNAL2, SLC4A4, MAN1C1, VARS1, EXOSC9, EIF4A2, SNRNP40, CNDP2, USP5, CWC22, PDLIM3, SERPIND1, SLC6A11, CBFB, PSME3, H1-2, CAPRIN1, TAF15, RBM8A, RDX, APOA2, POU2F1, CYC1, TALDO1, DDOST, WBP2, ACAT2, ANXA7, C5orf15, USO1, NME1, FKBP4, UBA1, ATIC, ITPR3, MPZ, H4C1, PSMD12, ENO2, SRP72, SRI, MSH6, QDPR, SYN1, XRCC5, VAT1, PSMD14, AKAP1, CKAP4, NAMPT, ACOT7, TAGLN3, PLAA, TIA1, HARS1, DDX21, VTN, SUPT16H, RPL4, EIF3D, PSMG1, RPS24, APCS, SANBR, TCP1, PTGES3, MTHFD1L, SNRPF, MCM7, PRMT1, UGP2, PEA15, HNRNPA0, RPL10, C1QBP, SURF4, RANBP1, NDUFS3, PGAM1, LTV1, SNX6, RRBP1, BTF3, GPD2, CAPZB, ACLY, CDH2, CREG1, TTC9C, PDCD6IP, LARS1, SNAP25, RPS5, RTN4, ATP6V1E1, TRA2B, DDRGK1, CKB, COX5A, ACADM, CORO1C, RPL14, SRSF3, CARM1, EEF1A2, OPA1, GSTK1, GNAO1, PELO, LMAN1, A2M, KIF5B, VCP, NFKBIB, RBBP4, EIF4G1, RER1, MAP4, RPL32, RBBP7, HSPA4, KTN1, CTNNB1, RPS16, DDB1, PSMD1, MYL6, CCT2, TARDBP, HPD, AGT, HADH, CHTOP, RAN, ACTR3, FLNC, MCM6, MCFD2, PDCD5, APOE, TOMM70, HK2, APOA4, RCN1, DNM2, DPP3, PSMB6, COXFA4, MAP2K2, CD9, GDI1, TUBB4A, H3C15, SNX2, ESYT1, ENSA, NFASC, NDUFV1, PSMD3, SMC2, CLPTM1, SSR3, CIAO2B, STAM, AHCY, GOT1, HNRNPA3, EIF4G3, CCAR2, CALML5, CLTC, CLUH, SDHB, FHL1, KRT1, TPR, PSMB5, ADI1, NASP, PDHB, ERH, HNRNPAB, STOM, BZW1, VDAC2, CRTAC1, SMC1A, GART, RUVBL2, SF3B3, LMNA, LBR, OGA, PRDX2, MAPK1, KRI1, SNAP29, SSRP1, PPM1G, DYNC1LI1, EIF3J, APOH, H1-5, PYCR2, SCAMP1, PCNP, RPL10A, BASP1, ASS1, SEC22B, ALDH7A1, NCAM1, HMGCS1, ATP5F1D, ATP5PB, SSBP1, COPB1, HSPH1, DNAJB11, HSPA9, ALB, UTS2, TFG, DYNC1I2, SNRPB2, NSF, RTCB, RPL28, DARS1, LUC7L3, HACD3, CBS, EML4, TPM4, ACADL, EIF4A3, TUBB2B, AGFG1, DUS1L, C1QA, PKM, VDAC1, ARPC1B, MRPL39, CCT5, TXN, RPLP2, SYN2, MBNL1, CHMP2B, PCMT1, TPD52L2, SNX1, PDLIM1, SF3A3, SF1, TXNDC17, RBP4, ACTR2, SFPQ, NPM1, EPS15L1, PPP1CA, DSTN, HK1, RFC4, EIF2S2, HPX, NEFL, NT5DC1, GNL1, EIF3G, RPL15, RPS25, TARS1, LRRC59, CASQ1, DNAJA1, SH3BGRL3, ATP1B3, SMS, COA3, CLTB, PNN, DCTN2, FAU, LRPPRC, EEF1B2, SKIC8, BET1, POLR1C, SLC25A1, COPS6, VAPB, CHCHD3, TMSB10, MRI1, ATP5PD, RAB2A, SFXN1, IMMT, EIF3L, ATP2B2, SLC1A3, PRDX3, MBP, ASNS, VPS35, LONP1, RAB6A, DENR, KHDRBS1, NUP54, SSR1, KRT9, LATS1, GSN, RPL8, BDH1, S100P, HSD17B10, XPO1, PTMA, MARCKSL1, CD59, CAPNS1, CHMP4B, MTA2, H2AC21, FGB, WASHC3, SEC63, MMGT1, OAT, SF3B4, CHD4, FKBP5, SAFB, PVALB, CFL1, FSCN1, RAB3A, STMN1, S100A13, SERBP1, PSMC3, TMED9, RAB11B, UQCRC1, HNRNPD, RFC3, SHMT2, RAB5A, PA2G4, PSMC4, MT-CO2, RPL24, RPS18, LDHB, HPRT1, SAR1A, RCC1, TRMT10C, OLA1, KIF2A, RAB6B, C9, CFL2, PDAP1, PCBP2, GTPBP4, UCHL1, P3H1, CANX, CKAP2, PFN1, SNRPE, CALU, KARS1, GOT2, SLC25A3, ACSL3, SRM, DIS3, SF3A1, KNG1, IDH2, KPNB1, IRS4, AK1, GPS1, SCFD1, PPP2R1A, C4BPA, USP14, CSDE1, MIF, HNRNPDL, SCAMP3, HNRNPA2B1, PCBD1, HTATSF1, PAFAH1B3, NUCLEOLIN, GSPT1, SEC24C, KRT18, S100A6, CDC37, SIGLEC1, NUDCD2, PSMA4, ATP6V1A, S100A10, RBM3, PPBP, BLVRA, MOV10, HSPA6, API5, NOLC1, ZNF703, ABCF2, H3-7, PRKAR1A, VPS13C, CTNNA1, TRIM28, PLG, DNAJC9, YBX3, KRT7, PSMA5, CPNE3, KHSRP, TF, CDH15, SYNE1, AARS1, RANGAP1, RABGGTB, RPS12, MMAB, GPI, POLR2H, ECHS1, TMPO, ATG3, HDLBP, RPS6, KRT10, POLR3A, RAB5C, AHSG, NMD3, SPART, DHX15, NSUN7, CLASP2, DNAJC2, NUDT5, MTCH2, ANXA6, CTPS1, ATP6V1H, HNRNPR, DDX20, PFDN2, ACTB, LRRFIP1, SPCS1, HSPA5, DAZAP1, MXRA7, SAE1, SRPRA, SOD1, UROD, PRKDC, KRT5, EIF4H, FUBP3, HYOU1, RIF1, YARS1, LTA4H, FLNA, GC, RPS28, NAPA, BLVRB, EIF2B5, HRG, NUP133, DDX6, SMC4, TNPO1, SERPINF1, HNRNPL, SLC3A2, TUBB6, HAS2, TAGLN2, GCN1, CELF1, YWHAG, RPL13, RAP1A, BCLAF1, BUB3, NDUFA13, GHITM, EIF5, TUBB, SLC16A1, CALR, GSTP1, DNM1L, APOC1, CALB2, PURA, DDX5, HDGFL2, CS, CA2, MTPN, ARF4, PARK7, PLEC, WASF2, TUFM, SNRNP70, AMOT, NOP14, EWSR1, APOA1, TGM2, TLN1, GLUL, PGD, RPS7, KLKB1, KDM3B, KRT16, EEF1G, PSMD13, ACTG1, GNG2, ALDH2, RO60, ISYNA1, RPL5, CNP, HSP90AA1, SRP68, TOMM22, NEFM, RPS3A, HSP90B1, CAPZA1, RAVER1, CLIC4, PEBP1, MTDH, RPL27, YWHAQ, FXR1, NSUN2, SND1, IPO7, NELFE, GAPDH, CAD, AIP, ALDOB, RGN, RPL7A, ABCE1, MIER1, RPL12, ARHGDIA, RPL6, IDH3A, ALDH9A1, TUBA1C, RRM1, ATP6V0D1, ATP5F1B, RPL9, PACSIN1, ALYREF, CTTN, S100A4, H1-0, HDAC2, RPN2, TIMM44, RRAS2, TUBB8, KRT2, RARS1, IDH1, PSMC5, TOR1AIP1, GSR, FASN, PCNA, SMC3, DNAJA2, H1-10, YWHAH, DLAT, LAMP1, APOC3, TRAP1, IMPDH2, ITIH2, PC, BSG, SDHA, MYL1, ZNF207, SPAG9, EIF3I, FN1, G3BP2, MDH1, EIF3B, SUGT1, HSPD1, PRPF8, LARP7, RPS20, DNAJC1, COPB2, PRDX6, NCDN, ATP5PF, GRB2, YWHAE, SLC17A7, HNRNPM, DNAJC8, NAP1L1, PDHA1, PHB2, EEF2, SERPINH1, RHOXF1, DNM1, RHEB, TOLLIP, TUBAL3, RPL31, SSB, SERPINC1, SLC25A5, HINT2, TCERG1, FGG, ERC1, TOMM34, ME2, KPNA4, PPP4R2, GNB1, TWF1, PSMA7, SV2B, ARF5, RPL34, CYP51A1, APRT, TFRC, PFAS, RPL23, HSP90AB1, SGTA, ACAA2, ATP1A3, COX7A2, THBS1, RAB8B, PRRC2C, GTF2I, RPL27A, CDC73, CEP15, VPS29, CRYBB1, AGPS, WDR87, UBAP2, SRRM2, SPTAN1, C1QB, SCAF4, ZMPSTE24, PSMB4, HNRNPC, NDUFS2, CCT7, PRPF40A, PRPF19, ARPC3, QTRT2, PPID, TOMM40, VDAC3, IDH3B, RPS9, SLC1A5, CYCS, RPL35, MSI2, GLS, BZW2, MAP2K1, C5, SWAP70, FUS, TMEM205, KRT8, FN3KRP, PTRH1, RPS23, TUBA1B, FH, PCP4, PNP, RPS11, TPT1, STMN2, PRSS1, TPM1, MYO1G, IQGAP1, TLE3, SEC62, ATP2A2, AKR1A1, PRPF6, HADHA, SEC23IP, ARCN1, ABCF1, LUC7L2, PPIL1, MTHFD1, SNRPD2, AP2A1, GALK1, SYP, OGT, NAA15, ENAH
Column: pcbi.1007578.s007.xlsx-raw_data-Gene_names
Caption: Mass-spec data for the LATS1 kinase assay (an xlsx file; c.f. https://figshare.com/articles/Mass_spec_data_LATS_kinase_assay/12200597).(XLSX)  Click here for additional data file

Genes (1242): RACK1, ETFA, CLPTM1, KNG1, PSMD2, DNAJC7, MCFD2, C1QA, PSMA6, PA2G4, DIS3, RPL6, SFPQ, PRPF8, NFASC, SLC3A2, LBR, PSMC2, YWHAB, ABCF1, MTHFD1L, SRSF1, ATP6V1A, PSMD14, GFAP, TOLLIP, ACAT2, RPN2, TIAL1, TIA1, UGP2, TPR, KPNA3, QRSL1, YWHAG, MXRA7, TCOF1, PARK7, FXR2, SCAMP3, RFC4, PPP6R3, PGD, ATP1A3, MATR3, RPL22, TWF1, NUP93, PELO, STMN1, NDUFA13, LAMP1, SDHB, C8G, GMPS, GAPDH, HMGCS1, RBM8A, PFN2, CYB5A, ASNS, DNAJB6, TOMM34, GPD2, VCL, MYL1, TPM1, HUWE1, TRAP1, ATP1A2, PEA15, CYC1, RAB2A, LMNB1, TPD52L2, VTN, CAMK2B, NOLC1, DCTN2, ENO1, ANXA6, SMARCC1, PMPCA, GOT2, C3, STAM, COX7A2, ERH, MMAB, FEN1, ACTR1A, UQCRC1, DHX9, HNRNPDL, RPL11, TRA2B, PAICS, DNAJA1, SYN1, ACSL1, RPL34, U2AF1, YARS1, SERPINB6, SNRPF, S100A4, RPL32, EIF3B, GRPEL1, PPIB, SF3A1, HSPD1, CDV3, RPS15A, YTHDF2, CSE1L, LARP4, ATP1A4, PLEC, PRRC2C, SNRNP40, TAGLN3, CD9, NT5DC1, SH3BGRL3, BCLAF1, RUVBL2, WASHC3, RGN, TUBB4B, EWSR1, SNRPE, EPB41L3, RPS3, SURF4, CHMP4B, AIFM1, PDHX, NFKBIB, LMNA, ACADM, DCD, VDAC1, FUBP3, PRPF6, RPL24, SDHA, CYB5B, MAP4, NAA15, ENSA, DYNC1H1, COXFA4, NUDCD2, GCN1, SLC25A3, EIF4B, H2AC21, FAIM, RPL15, TARDBP, S100A11, CTNNB1, OGT, ADSL, CALB2, FUBP1, H3-7, SCD, EIF3I, SUGT1, PPIL1, RPS23, TUBB8, SUPT16H, ATP2A2, BZW2, RBP4, SELENBP1, MAP2K2, PPP5C, TUBA1B, PFDN2, TIPRL, CALR, FARSA, PSME3, DPYSL5, ACTR2, NAA50, SNX1, PSMB7, STRAP, ELOVL5, RPLP2, MPZ, P4HB, PRDX5, GLS, TXNL1, BZW1, SPTAN1, RPL18A, SERPINB5, BRD2, VPS29, VAPB, RPS9, CLASP2, DYNC1LI1, INA, NAA10, AKR1D1, SGTA, PRPF19, LASP1, H1-2, CFL2, CAT, RAB4A, TOMM22, TTC9C, RPS13, P3H1, DARS1, TMED10, DNAJA2, MIA3, GSR, TFG, IMPDH2, TUBB4A, CCT4, ATP5PD, SLIRP, PSMC3, XRCC6, PRDX1, BCAP31, RTN3, SRSF3, API5, TMPO, WASF2, H1-4, RPL27, RPN1, APOH, CZIB, UBA2, RAB6A, PSMA7, PDLIM1, SNRPB2, ADI1, CAPZA2, ME2, MTDH, RPS11, PSMC1, PTMA, TERF2IP, NAPA, RAB3D, ACTN1, RPL23, HSDL2, RAB21, USP14, CAPRIN1, YWHAQ, AIP, PHB2, EEF1B2, MAPK1, UQCRC2, PGP, UBE2M, DNM1L, PTGR1, PPP1CB, PVALB, CCT5, HK1, NEFM, PSMC4, PRKDC, PRMT1, HSP90AB1, KIF5B, SRM, ARPC1B, MRPS2, NUDC, SSBP1, GSTK1, KPNA1, KRI1, PRKCSH, THRAP3, RBM3, RDX, IDH1, UBE2E2, PHB1, ATP5F1A, NDRG1, PREP, S100A10, PBDC1, PDIA6, HSPH1, ITIH2, CWC22, UBE2O, CCT8, EIF3A, RHEB, RER1, EIF2S1, NDUFB10, SF3B1, UNC45A, ETFB, RPS17, PANK4, OLA1, GEMIN4, HSPE1, SLC17A7, MAT1A, RAP1A, ACTG1, ATP6V0D1, RTCB, ANP32B, UBAP2L, POLR3A, TMEM109, APCS, LUC7L2, ANXA11, TIMM44, TTLL12, PGAM5, UCHL3, RPS25, DBN1, MCM4, SAE1, RPL18, IFT25, ADRM1, EIF3J, KHDRBS1, HIGD1A, OTC, DNAJC2, APOA2, FLNC, ALDOA, RPS6, BDH1, ELAVL1, SV2B, SNAP29, HRG, CAND1, EEF1G, RARS1, ETF1, CAMK2G, GALK1, NME1, RANBP1, NDUFS1, RPL13, CHMP2B, PELP1, ATP6V0A1, MYBBP1A, PITPNB, RRAS2, HNRNPA2B1, KARS1, LDHB, PRPF3, NMD3, YWHAE, CEP170, RRM2, PACSIN1, MYL6, SLC27A1, SPTBN1, ORM1, SNRPD2, RAB6B, MCM7, PSMD10, MTHFD1, SLC25A24, COA3, ILF2, ITIH4, ENO3, PITPNA, CSRP1, ACO2, ALDOB, SRI, MCM2, CYB5R3, PGK1, ARPC3, TRAPPC3, CARM1, SERBP1, EMD, RAB8B, C1QC, TOMM40, NEFH, S100A6, H1-0, YBX1, TLN1, SNRPA1, FDPS, ATXN10, CASQ1, RPA1, PGRMC2, SAFB, CHORDC1, RPS6KA3, HADHA, SARDH, ABCF2, SEC63, GANAB, HADH, CDC42, SRP72, TXNRD1, SCAMP1, ISYNA1, ZNF703, IDH3B, MARCKSL1, LUC7L3, RCC1, RPL9, SYNE1, APOC3, ACTB, MYO1G, U2AF2, CHCHD3, SRP68, MDH1, COX5B, EIF4A2, WDR43, CBFB, RAP1B, SLC35A4, POP1, ABCE1, GOT1, C5orf15, ACOT7, ARHGDIA, CLU, PABPC4, ECHS1, COPS6, ACBD3, MARCKS, RBM39, TUBA4A, COX4I1, PLEKHA3, DLAT, SERPINA1, USP9X, CES4A, HK2, CLTA, SLC25A10, EIF3L, UBAP2, MAT2A, IGF2BP1, ATP1B2, PSMG1, VAT1, ACAT1, CHTOP, SF3B2, SNX6, CLIC1, OPA1, SYT1, PSMB4, TNNC2, MYH10, HSP90B1, MAP1B, ELP1, PEBP1, CFL1, TXNDC5, RAB35, LDHA, COPB2, RAB5C, CRMP1, EEF1D, RPL31, VPS35, CTNNA1, PRR4, DUS1L, G3BP1, TOR1AIP1, EIF3H, PDAP1, MYL11, AMOT, RPL5, ARF5, RAB1A, NUDT5, ATOX1, CPS1, MIER1, TMSB10, SAR1A, PPP3CA, LMAN1, HNRNPD, ALDH6A1, DPP3, LETM1, DDX46, HSPA12A, PPM1A, HPX, NEFL, SMS, RFC2, SUB1, WBP2, HELLS, ATP1A1, SUCLA2, PNP, GATD3, RAB5A, RPL3, EIF2S2, KIF2A, PGM2, RPS28, RPS7, CAPZA1, EML4, RPL7A, SMC1A, ALDH9A1, ARL8B, VARS1, PPP2R1A, CS, RPL36, CD55, H1-10, FSCN1, MAPT, LRRFIP1, RPS12, EIF4G2, SYN2, CDC37, RPS3A, TSG101, TKT, RPL21, RAB11A, HNRNPK, IDH3A, PCCB, LARP7, SEC31A, RBM26, SMC2, RPS2, DUT, GHITM, NPM3, RPL19, FN1, FH, ATP6V1C1, BAG3, AKR1A1, KYNU, ALDH18A1, DIAPH1, RAB11B, G3BP2, NUCLEOLIN, ATP5F1C, KHSRP, SLC6A11, IGL, FDFT1, PAFAH1B3, MSH6, PCBP1, LTV1, NDUFS2, PLS3, GNAO1, FLNA, PPID, PDIA3, DCTPP1, SLC1A3, PDHA1, SRPRB, WDR1, RTN4, XPO5, HSPBP1, CNOT11, CKAP5, IDH3G, HSPA8, ALDH2, ACADVL, TALDO1, HTATSF1, WDR87, MTREX, VSNL1, CELF1, TUBA1C, RPSA, DDX20, CRYBB1, SRP14, GLUL, ARF4, FHL1, MOV10, PPP1CC, YY1, MTA2, RNH1, PSAT1, HDHD5, POLDIP3, UROD, HEBP1, DDX1, CUL4B, IARS1, MDH2, MAPK1IP1L, KIN, LMAN2, RIF1, KPNA4, SERPINA3, RRM1, ITPA, ATP5PF, KLKB1, PMPCB, SRRT, AHCY, CCT6A, RFC3, ERO1A, APOC1, RABGGTB, ENO2, PCP4, SYNCRIP, GLRX3, QTRT2, PSMB5, BASP1, DDOST, LRRC59, TFRC, BYSL, IMMT, HNRNPR, C1QBP, HSPA4, BSG, CORO1C, ATP5F1D, RO60, CEP15, RAD18, ACTN4, AGFG1, CIRBP, ALDOC, MSN, JAGN1, STXBP1, EZR, PDIA4, YWHAH, FN3KRP, PRDX2, DNAJC8, SND1, H1-3, BLVRA, MCM6, TIMM8A, RPS18, RPS24, CCAR2, TGM2, RPLP1, SFN, SF3B3, DDX17, QDPR, TARS1, RPL7, COPA, DECR1, MCM3, TIMM13, ITPR3, MRPL39, TF, CFB, ATG3, RPS8, FGA, EIF4A1, MBP, S100P, GSPT1, DNM1, LTA4H, RCC2, CNOT1, IPO7, GIGYF2, ATXN2L, TAF15, KATNAL2, ATP5F1B, TMEM256, CLTC, APEX1, GLO1, CLNS1A, SACM1L, GDI1, PSMD7, ATP5ME, TSN, ACAA2, NUP62, RBBP4, GNL3, RBM12, DYNC1I2, DDB1, RAVER1, OXSR1, YWHAZ, YLPM1, ZMPSTE24, PFN1, COPB1, PSMD3, SYNGR1, AP2A1, MESD, PSMC6, SF3A3, ATP6V1E1, SIGLEC1, AGPS, ESYT1, ACADL, XPO1, CREG1, PDHB, SPCS1, NOP14, HNRNPC, PSMD13, PPP2R2A, CLUH, BET1, RAB3A, PPIA, PTRH2, HPRT1, ANXA5, XRCC5, PKM, RPL14, GPS1, STMN2, EIF3E, NDUFV1, NASP, LONP1, AP2B1, PTRH1, GNB1, GSTP1, NSUN7, NCAM1, DENR, UBA1, RAN, PARP1, EEF2, EIF2B5, FXR1, RAB7A, CSTB, AHNAK, RPS19, AHSA1, GRWD1, ACLY, PRPF40A, TUBB6, SOD2, HSD17B4, FGG, A2M, PRDX4, TXN, RAB8A, MTCH2, EIF3K, PABPN1, CTTNBP2, LRPPRC, PCNP, SEC62, ARL8A, APMAP, CISD1, NONO, PPA1, DNM2, ALYREF, CIAO2B, IPO5, ATP1B3, TUBB3, DPYSL2, XRN1, CMPK1, RANGAP1, SNAP25, SKP1, LARS1, CPNE3, YBX3, FKBP4, NACA, MAPRE1, SF1, BLTP3A, CDH15, ZNF207, RPL35A, CKAP4, CKAP2, APEH, GNG2, PPM1G, SERPINH1, RPL27A, CA3, PSMB3, STIP1, PFAS, EIF2A, USP5, TPD52, IGF2BP3, HINT1, CCT3, CAP1, ARPC2, TUBB2B, SEC22B, RHOXF1, TRMT10C, PURA, FAF2, GTF2I, PRPF31, CLTB, EIF3G, DHX15, TPT1, HNRNPF, DAZAP1, ATP6V1B2, LGALS1, MT-CO2, RPS5, SSB, ADPGK, SCP2, NCDN, SLC1A2, SLC16A1, AIMP1, APOA4, SRSF7, TUBB2A, PYGL, CAPNS1, CBS, EEF1A2, CTPS1, SEC61B, EPRS1, RCOR1, IDH2, HSPA6, SNRPD3, UCHL1, SLC25A11, UPF1, MRI1, PSMA4, DDX5, HNRNPL, EIF4A3, CYP51A1, COX5A, PRDX3, SEC24C, TYMS, STX1B, NSUN2, SEC23IP, NUP133, SLC25A5, EIF5, RBBP7, LATS1, AARS1, ERC1, HAS2, ATP2B2, RPL10A, PCMT1, YTHDF3, HSD17B10, S100A13, NELFE, KTN1, BLVRB, STOM, BTF3, CAMK2A, NAMPT, LAP3, PSMA5, EIF4G3, CCT2, APOE, CTTN, ATP5PO, VPS13C, RAB14, TRIM28, TMSB4X, PIGR, SPART, TOMM70, RPL4, APOA1, TRMT112, ANXA7, HINT2, PSMB6, RPS21, CLINT1, VCP, RPL12, PSMA2, TCP1, ERP29, GORASP2, HNRNPA3, RNF214, FLNB, PNN, VDAC3, PLAA, SCFD1, DPYSL3, G6PD, KDM3B, DDX21, BANF1, SNRNP200, PSMD11, SRPRA, SERPIND1, CANX, CFH, HNRNPA0, PYCR2, HSPA5, IRS4, TSFM, AHSG, SLC4A4, OGA, EPS15L1, USO1, HNRNPU, RPL28, HARS1, PRKAR1A, AGT, ATIC, RCN2, SERPING1, OSTC, NPM1, TPM4, ATP6V1H, DSTN, RPL29, STAU1, HDAC2, PDCD6IP, CLIC4, RFK, RAB10, STOML2, CD59, HYOU1, CHD4, PSMD1, PCBD1, GPM6A, PCBP2, HSP90AA1, SSR3, TOMM20, TAGLN2, ATP1B1, ENAH, CRTAC1, DEK, NSF, H3C15, PGAM1, EIF4H, SF3B4, DNAJB11, VIM, HACD3, SMC4, OTUB1, PPBP, SHMT2, AZGP1, CNDP2, RUVBL1, TLE3, PTBP1, H1-5, TXNDC17, SMC3, RPL23A, PCNA, TUFM, UBE2S, SPAG9, HDLBP, GNL1, GNB2, ILF3, CAPZB, CKB, NDUFA9, NAP1L4, PDLIM3, PHGDH, MOG, RPL35, SCAF4, RPL8, HPD, EIF6, MACROH2A1, GRHPR, UTS2, NCAPH, VPS26A, FAM120A, PSMD12, IQGAP1, CDH2, GART, TMED9, PPP4R2, RPS20, HSPB1, PRDX6, SNX2, ATP5PB, CD99, MAP2, ACTR3, SSRP1, NDUFS3, MMGT1, CDC73, POLR1C, SFXN1, APRT, VDAC2, PSMC5, PLG, NUP54, PDCD5, RPS15, DNAJC9, AKAP1, EIF3D, COPS5, MIF, SANBR, EXOSC9, NSFL1C, MTPN, ACSL3, KPNA2, HDGFL2, GDA, EIF5B, RRBP1, RPS16, EFHD2, CCT7, RPL30, CA2, SSR4, PC, SLC25A1, SWAP70, PSMD6, AK1, OAT, POU2F1, BUB3, CAD, ATP6V1F, TNPO1, COPZ1, GTPBP4, CPLX2, DDX6, FAU, CALU, TUBAL3, DNAJC1, HNRNPM, DDRGK1, NANS, DLD, HNRNPAB, RCN1, ALDH7A1, RBM25, SYP, RPS14, FKBP5, MBNL1, SNRNP70, C1QB, MAT2B, NAP1L1, ANXA1, SLC1A5, DLST, PLP1, CALML5, SSR1, ASS1, PNO1, TPI1, SKIC8, CNP, PPP1CA, CACYBP, SLC7A5, CSDE1, TMEM205, PSMA1, FUS, SRRM2, GRB2, POLR2H, TCERG1, MSI2, HMGCS2, KPNB1, PYM1, FASN, HSPA9, HADHB, ARCN1, MAN1C1, ZNF503, RPL10, C4BPA, H4C1, MAP2K1, SOD1, MTCL2, PTGES3
Column: pcbi.1007578.s007.xlsx-cleaned_data-Gene_names; pcbi.1007578.s007.xlsx-LATS_substrates-Gene_names
Caption: Mass-spec data for the LATS1 kinase assay (an xlsx file; c.f. https://figshare.com/articles/Mass_spec_data_LATS_kinase_assay/12200597).(XLSX)  Click here for additional data file

Genes (6): KTN1, ACSS1, SEC61B, AFF4, LATS1, ZMYM2
Column: pcbi.1007578.s004.xlsx-LATS_Specific_Phospho_Sites-Gene_names
Caption: Mass-spec results for the LATS1 IP (an xlsx file; c.f. https://doi.org/10.6084/m9.figshare.12173163).(XLSX)  Click here for additional data file

Paper: PMC7738173 (part 1 of 2)
